Gene lists read by software from the paper's tables and supplementary files (Rummagene). Names were converted to human gene symbols, whatever the organism studied; row order is not kept.

Genes (981): AARS1, ABCD3, ABCE1, ABCF1, ABCF3, ABI1, ACACA, ACACB, ACLY, ACO1, ACSL3, ACTN1, ACTR1A, ACTR3, ADAR, AFDN, AGRN, AHNAK, AHNAK2, AHSA1, AIMP1, AIMP2, AIP, AKAP11, AKAP13, ALB, ALDH1A3, ALDH3A2, ALDOA, ANKHD1, ANKLE2, ANKRD17, ANXA1, ANXA2, ANXA4, ANXA5, ANXA6, AP2A1, AP2B1, AP2M1, AP3D1, APLP2, APOBEC3A, APP, ARCN1, AREG, AREL1, ARF1, ARF4, ARF5, ARFGAP1, ARFGAP2, ARFGAP3, ARFGEF2, ARGLU1, ARHGAP1, ARHGAP27, ARHGAP5, ARHGEF2, ARL6IP4, ARL6IP5, ARPC1B, ARPC3, ASCC2, ASCC3, ASS1, ATAD3A, ATAD3B, ATP1A1, ATP2A2, ATP2B4, ATP5F1A, ATP5F1B, ATP5F1C, ATP6V1A, ATP6V1H, AUP1, BAG2, BCAP31, BCKDK, BCR, BLVRA, C1orf116, C1orf35, C2CD2, CACYBP, CAD, CALD1, CALM3, CAMK2G, CAMLG, CAND1, CANX, CAP1, CAPN1, CAPN2, CAPNS1, CAPZA1, CAPZA2, CAPZB, CAST, CAV1, CBX3, CCAR2, CCDC124, CCDC6, CCDC80, CCT2, CCT3, CCT4, CCT5, CCT6A, CCT7, CCT8, CCZ1B, CD2AP, CD44, CDA, CDC37, CDC42BPB, CDK1, CDKAL1, CFL1, CHMP4B, CIAO2B, CIAPIN1, CISD2, CKAP4, CKAP5, CKMT1A, CLCC1, CLINT1, CLMN, CLTB, CLTC, CNN2, CNOT12, COL12A1, COL17A1, COPA, COPB1, COPB2, COPE, COPG1, COPG2, CORO1C, CPSF6, CPSF7, CRK, CRKL, CRYBG1, CRYBG2, CRYBG3, CSDE1, CSE1L, CSTB, CSTF2, CSTF2T, CTNNA1, CTNND1, CTSC, CTTN, CYB5R3, CYFIP1, DAB2IP, DARS1, DCAF7, DCD, DCTPP1, DCUN1D4, DDOST, DDRGK1, DDX1, DDX17, DDX19A, DDX20, DDX21, DDX39A, DDX3X, DDX3Y, DDX47, DDX5, DDX60, DGKA, DHCR7, DHRS7, DHX29, DHX9, DIAPH1, DNAJA1, DNAJA2, DNAJB1, DNAJB14, DNAJC1, DNAJC16, DNM2, DOCK6, DOCK7, DPM1, DPP9, DPYSL2, DRG1, DSC1, DSC2, DSC3, DSG1, DSG3, DSP, DST, DSTN, DTX3L, DUOX1, DUSP3, DVL1, DVL2, DVL3, DYNC1H1, ECPAS, EEF1B2, EEF1D, EEF1G, EEF2, EFHD2, EGFR, EHBP1, EHD1, EHD2, EHD4, EIF1AX, EIF2AK2, EIF2AK3, EIF2S2, EIF2S3, EIF3A, EIF3B, EIF3CL, EIF3D, EIF3E, EIF3I, EIF4A1, EIF4B, EIF4G1, EIF4G2, EIF5A, EIF5B, EIF6, ELAVL1, ELOB, ELP1, ELP3, EMC1, EMC2, EMD, ENO1, EPPK1, EPRS1, EPS8L2, ERAP2, ERBIN, ERH, ERLIN2, ESYT1, ESYT2, ETF1, EVPL, EXOC4, EZR, FABP5, FAF2, FAM120A, FARSA, FASN, FAT1, FAU, FBL, FBXO22, FDPS, FKBP4, FKBP5, FKBP8, FLG2, FLII, FLNA, FLNB, FN3KRP, FNDC3A, FRG1, FSCN1, FUS, FXR1, FXR2, G6PD, GAK, GAPDH, GAPVD1, GARS1, GART, GBF1, GCN1, GDI2, GEMIN4, GFPT1, GIGYF2, GLUL, GNAS, GNL3, GOLGA5, GPAA1, GPC1, GPX1, GRAMD1A, GRAMD2B, GSK3B, GSTP1, GTPBP4, H1-2, H1-4, H1-5, H2AC6, H4C1, HADHA, HADHB, HBS1L, HCLS1, HDLBP, HERC6, HLA-A, HMOX2, HNRNPA0, HNRNPA1, HNRNPA2B1, HNRNPA3, HNRNPAB, HNRNPC, HNRNPD, HNRNPDL, HNRNPF, HNRNPH1, HNRNPH2, HNRNPH3, HNRNPK, HNRNPL, HNRNPM, HNRNPR, HNRNPU, HNRNPUL1, HNRNPUL2, HRNR, HSD17B12, HSDL2, HSP90AA1, HSP90AB1, HSP90B1, HSPA1B, HSPA5, HSPA8, HSPA9, HSPB1, HSPD1, HSPH1, HUWE1, HYOU1, IARS1, IFIH1, IFIT1, IFIT3, IGF2BP3, IGF2R, ILF2, ILF3, IMMT, INF2, IPO9, IQGAP1, IRF6, IST1, ITCH, ITGA6, ITGB4, ITPR3, ITPRID2, IVL, JPT2, JUP, KARS1, KCNQ5, KHDRBS1, KHSRP, KIF1B, KIF5B, KLHDC7B, KPNB1, KPRP, KRT13, KRT14, KRT15, KRT16, KRT17, KRT18, KRT4, KRT5, KRT6A, KRT6B, KRT78, KRT8, KRT80, KTN1, LAD1, LAMA3, LAMA5, LAMB3, LAMC2, LARP1, LARS1, LASP1, LBR, LDHA, LDHB, LEMD3, LGALS1, LGALS3BP, LGALS7, LIMD1, LIMK2, LMAN1, LMNA, LMNB1, LMNB2, LNPK, LOX, LPP, LRCH4, LRRC59, LRRC8A, LSG1, LTV1, LUC7L2, LUZP1, MACO1, MACROH2A1, MAGT1, MAOA, MAP2K2, MAP4, MAP7D1, MAPK1, MAPK13, MAPK3, MAPRE1, MARS1, MAST4, MBOAT7, MCCC1, MCCC2, MCM7, MCU, MEAK7, MIA2, MIA3, MICALL1, MIF, MISP, MMS19, MPP1, MPRIP, MT-CO2, MTDH, MTOR, MVP, MX1, MX2, MXRA7, MYH10, MYH9, MYL12B, MYL6, MYO1B, MYO1C, MYO1D, MYO1E, MYO9B, MYOF, NAMPT, NANS, NAP1L4, NAPA, NAT10, NBAS, NCLN, NDRG1, NDRG3, NDUFA10, NEK9, NFKB1, NFKBIE, NFXL1, NIBAN2, NIPSNAP1, NLRP2, NOP16, NOP56, NOP58, NPEPPS, NPM1, NRP1, NSMCE2, NSUN2, NT5DC1, NTPCR, NUCLEOLIN, NUDC, NUDT21, NUP107, NUP133, NUP155, NUP160, NUP188, NUP214, NUP54, NUP58, NUP88, NUP93, NUP98, OAS2, OAS3, OCRL, ODR4, OGA, OPA1, OSBP, OSBPL10, OSBPL2, OSBPL8, OSBPL9, P4HB, PABPC1, PABPC4, PAICS, PAK2, PARK7, PARP14, PARP9, PATL1, PC, PCBP1, PCBP2, PCCA, PCCB, PCK2, PCMT1, PDCD6IP, PDIA3, PDIA4, PDIA6, PDLIM1, PDLIM4, PDLIM5, PDLIM7, PDZD8, PFDN2, PFKL, PFKP, PFN1, PFN2, PGAM1, PGAM5, PGM2, PGRMC1, PGRMC2, PHB1, PHB2, PHGDH, PIGK, PIH1D1, PITPNM1, PITPNM3, PKM, PKN2, PKP1, PKP3, PLEC, PLIN3, PLS3, PLXNB1, PNPLA6, POF1B, POLR1F, POLR2B, PPIA, PPIB, PPIL4, PPL, PPP1CA, PPP1CB, PPP1R13L, PPP2CA, PPP2R1A, PPP2R2A, PPP2R2D, PPP6R1, PQBP1, PRDX1, PRDX2, PRDX6, PRKAA1, PRKDC, PRRC2C, PSMC1, PSMC2, PSMC3, PSMC5, PSMD2, PSMD3, PSMD5, PTBP1, PTPN1, PTPN11, PTPN2, PTPN23, PXN, PYGB, PYGL, PYM1, QARS1, RAB11FIP1, RAB1B, RAB27B, RAB3GAP1, RAB3GAP2, RAB5C, RAB7A, RABGGTB, RABL3, RACK1, RAD50, RALY, RAN, RANBP1, RANBP2, RANGAP1, RANGRF, RARRES1, RARS1, RBM10, RBM14, RBM39, RBM4, RBM5, RBMX, REL, RELA, REPS1, RMDN3, RNH1, RO60, RPAP3, RPL10, RPL10A, RPL11, RPL12, RPL13, RPL13A, RPL14, RPL15, RPL18, RPL18A, RPL19, RPL21, RPL22, RPL22L1, RPL23, RPL23A, RPL24, RPL27, RPL27A, RPL28, RPL3, RPL30, RPL31, RPL32, RPL34, RPL35, RPL35A, RPL36, RPL36A, RPL37A, RPL38, RPL4, RPL5, RPL6, RPL7, RPL7A, RPL8, RPL9, RPLP0, RPLP2, RPN1, RPN2, RPS10, RPS11, RPS12, RPS13, RPS14, RPS15, RPS15A, RPS16, RPS18, RPS19, RPS19BP1, RPS2, RPS20, RPS21, RPS23, RPS24, RPS25, RPS27A, RPS28, RPS29, RPS3, RPS3A, RPS4X, RPS5, RPS6, RPS7, RPS8, RPS9, RPSA, RRBP1, RTCB, RTN4, RUVBL1, RUVBL2, S100A10, S100A11, S100A14, S100A16, S100A2, S100A6, S100A8, S100A9, SACK1H, SAMD9, SAMHD1, SARS1, SCEL, SCFD1, SCFD2, SCYL1, SCYL2, SDC1, SDC4, SDHA, SEC16A, SEC22B, SEC23A, SEC23B, SEC24A, SEC24B, SEC31A, SEC61A1, SEC63, SEPTIN2, SEPTIN7, SEPTIN8, SEPTIN9, SERPINB2, SERPINB5, SERPINH1, SFN, SFPQ, SFXN1, SH3GL1, SH3GLB2, SKIC2, SKIC3, SLC25A11, SLC25A12, SLC25A13, SLC25A22, SLC25A3, SLC25A5, SLC25A6, SLC27A4, SLC2A1, SLC3A2, SLC7A5, SLFN5, SLK, SLMAP, SND1, SNRPD3, SNX18, SNX6, SNX9, SOAT1, SON, SPART, SPATS2L, SPCS3, SPECC1, SPRR1B, SPTAN1, SPTBN1, SPTLC1, SQOR, SQSTM1, SRC, SREK1IP1, SRM, SRP14, SRP54, SRP68, SRP72, SRPRA, SRPRB, SRPX2, SRRM2, SRSF3, SSBP1, ST13, ST7, STAT1, STAT2, STAT3, STAU1, STIM1, STIM2, STIP1, STOM, STRA6, STRAP, STRIP1, STRN, STRN3, STRN4, STT3A, STT3B, STX18, STX5, SUB1, SUGT1, SULF2, SUMO1, SUN1, SUN2, SURF4, SYNCRIP, SYNE2, SYTL1, TACC1, TACC2, TACSTD2, TAF15, TAGLN2, TALDO1, TAOK2, TAP1, TAP2, TBC1D10B, TBC1D2, TBC1D5, TBC1D9B, TBK1, TCP1, TECR, TES, TEX2, TEX264, TGFBI, TGM1, TGM2, THBD, THBS1, TIPRL, TJP1, TJP2, TKT, TLN1, TM9SF3, TMCC1, TMCC3, TMEM109, TMEM131, TMEM33, TMOD3, TMPO, TMX1, TNFAIP2, TNPO1, TNS4, TOP1, TOR1AIP1, TOR1AIP2, TOR4A, TPD52L2, TPM2, TPM3, TPM4, TRADD, TRAPPC8, TRIM25, TRIM26, TRIM29, TRIP11, TRIP13, TRIP4, TRIP6, TRNAU1AP, TRPM7, TTC1, TTC13, TTC17, TUBA1B, TUBA1C, TUBA4A, TUBB, TUBB2A, TUBB3, TUBB4A, TUBB4B, TUBB6, TUBG1, TUFM, TXN, UBAP2, UBAP2L, UBE2M, UBE3C, UBE4A, UBR4, UBXN4, UFL1, UFSP2, UNC45A, UPF1, UQCRC1, UQCRC2, USE1, USO1, USP9X, VANGL1, VAPA, VAPB, VCP, VDAC2, VEZT, VIM, VIPAS39, VPS13A, VPS13C, VPS33B, VPS36, VPS4B, VPS52, VPS53, VRK2, WARS1, WASHC2C, WASHC4, WASHC5, WBP4, WDR1, WDR11, WDR44, WFS1, XDH, XPO1, YAP1, YARS1, YBX1, YKT6, YWHAB, YWHAE, YWHAG, YWHAH, YWHAQ, YWHAZ, ZC3HAV1, ZMPSTE24, ZNF185, ZW10
Column: mbc-36-ar40-s002.xlsx-Raw_data-_FC_sorted_for_graph-Gene

Genes (426): AARS1, ABCD3, ABCE1, ABCF1, ACO1, ACSL3, ACTN1, ADAR, AHNAK, AHNAK2, AIMP2, AKAP13, ALDH3A2, ANKHD1, ANKLE2, ANKRD17, ANXA1, ANXA4, ANXA5, ANXA6, AP2A1, AP3D1, ARCN1, AREL1, ARF1, ARF4, ARF5, ARFGAP1, ARFGAP2, ARFGAP3, ARFGEF2, ARHGAP1, ARHGAP5, ARL6IP5, ASCC3, ATAD3A, ATAD3B, ATP1A1, ATP2A2, ATP2B4, ATP6V1H, AUP1, BCAP31, C1orf116, C2CD2, CAD, CALM3, CAMK2G, CAMLG, CANX, CAP1, CAPNS1, CAPZA1, CAPZA2, CAST, CAV1, CCDC6, CCT2, CCT3, CCT5, CCT6A, CCT7, CCT8, CCZ1B, CDC37, CDK1, CDKAL1, CHMP4B, CKAP4, CKAP5, CLINT1, CLMN, CNN2, COL17A1, COPA, COPB1, COPB2, COPE, COPG1, COPG2, CORO1C, CRK, CRKL, CRYBG2, CRYBG3, CSE1L, CSTF2, CSTF2T, CTNNA1, CTTN, CYB5R3, DDOST, DDRGK1, DDX1, DDX60, DHRS7, DHX29, DNAJA2, DNAJC1, DNAJC16, DOCK6, DOCK7, DPM1, DPP9, DRG1, DSC2, DSC3, DSG3, DST, DTX3L, DUOX1, DVL1, DVL2, DVL3, ECPAS, EFHD2, EGFR, EHBP1, EHD1, EHD2, EHD4, EIF2AK2, EIF2AK3, EIF4G1, EIF4G2, EIF5B, ELOB, ELP3, EMC1, EMD, EPPK1, EPRS1, EPS8L2, ERAP2, ERLIN2, ESYT1, ESYT2, EVPL, EZR, FABP5, FAF2, FAT1, FKBP5, FKBP8, FN3KRP, FXR1, FXR2, GAK, GAPVD1, GART, GBF1, GCN1, GIGYF2, GRAMD1A, GRAMD2B, HBS1L, HCLS1, HDLBP, HMOX2, HSPA1B, HSPA8, HSPH1, HUWE1, IARS1, IFIT3, IGF2R, ITGB4, ITPR3, JPT2, KIF5B, KLHDC7B, KTN1, LAMB3, LARP1, LBR, LEMD3, LIMK2, LMAN1, LMNB1, LMNB2, LNPK, LRCH4, LRRC59, LSG1, MACO1, MAGT1, MAP4, MAPK13, MAST4, MCM7, MCU, MIA2, MIA3, MMS19, MTDH, MTOR, MX2, MXRA7, MYH10, MYH9, MYL12B, MYL6, MYOF, NAPA, NBAS, NDRG1, NEK9, NFKBIE, NFXL1, NLRP2, NUCLEOLIN, NUDC, NUP107, NUP155, NUP188, NUP214, NUP54, NUP88, NUP93, NUP98, OAS2, OCRL, ODR4, OGA, OSBP, OSBPL10, OSBPL2, OSBPL8, OSBPL9, P4HB, PABPC1, PABPC4, PAICS, PARP14, PARP9, PCBP1, PDIA3, PDLIM1, PDLIM4, PDLIM5, PDLIM7, PDZD8, PGAM1, PGAM5, PGRMC1, PGRMC2, PIH1D1, PITPNM1, PITPNM3, PKN2, PKP3, PLIN3, PLS3, PNPLA6, POLR2B, PPL, PPP1R13L, PPP2R1A, PRKAA1, PRKDC, PSMC1, PSMC2, PSMD5, PTPN1, PTPN2, PTPN23, PXN, PYM1, RAB27B, RAB3GAP1, RAB3GAP2, RAB5C, RAB7A, RAN, RANBP1, RANBP2, RANGAP1, RARRES1, RARS1, REL, RELA, REPS1, RPAP3, RPLP2, RPN1, RPN2, RPS15A, RRBP1, RTCB, RTN4, RUVBL1, RUVBL2, S100A11, S100A14, SACK1H, SARS1, SCEL, SCFD1, SCYL1, SCYL2, SEC16A, SEC22B, SEC23A, SEC23B, SEC24B, SEC31A, SEPTIN7, SEPTIN9, SKIC2, SLC25A11, SLC25A12, SLC25A13, SLC25A22, SLC3A2, SLFN5, SLK, SLMAP, SND1, SNRPD3, SOAT1, SPART, SPCS3, SPECC1, SPTAN1, SPTBN1, SPTLC1, SRC, SRP14, SRP54, SRP68, SRP72, SRPRA, SRPRB, ST13, ST7, STAT2, STAT3, STAU1, STIM1, STIM2, STIP1, STOM, STRN, STRN3, STRN4, STT3B, STX18, STX5, SUN1, SUN2, SURF4, SYNE2, SYTL1, TACC1, TACC2, TAGLN2, TALDO1, TAOK2, TAP1, TAP2, TBC1D2, TBC1D9B, TECR, TEX2, TEX264, THBS1, TIPRL, TJP1, TJP2, TLN1, TMCC1, TMCC3, TMEM131, TMOD3, TMPO, TMX1, TNFAIP2, TNPO1, TNS4, TOR1AIP1, TOR4A, TPD52L2, TPM2, TPM3, TPM4, TRIM25, TRIM26, TRIP4, TRPM7, TTC1, TTC13, TTC17, UBAP2, UBAP2L, UBE3C, UBE4A, UBXN4, UFL1, UFSP2, UNC45A, UPF1, USP9X, VANGL1, VAPA, VAPB, VEZT, VIM, VIPAS39, VPS13A, VPS13C, VPS33B, VRK2, WASHC5, WDR11, WDR44, WFS1, XDH, YAP1, YARS1, YWHAB, YWHAE, YWHAG, YWHAZ, ZC3HAV1, ZMPSTE24, ZW10
Column: mbc-36-ar40-s002.xlsx-DLC_for_table-Gene

Genes (41): AHNAK2, ANKLE2, COL17A1, DHX29, DSC2, DSC3, DSG3, DTX3L, EIF2AK3, EMD, ESYT1, EVPL, GBF1, GCN1, HMOX2, IGF2R, ITGB4, ITPR3, KTN1, MACO1, MTOR, OSBPL8, PDLIM1, PKP3, RAB3GAP1, RAB3GAP2, RANBP2, SCFD1, SCYL2, SEC16A, SRP54, STIM1, STIM2, SYNE2, TJP1, TJP2, TLN1, TMPO, VIM, VPS13C, ZC3HAV1
Column: mbc-36-ar40-s002.xlsx-DLC_for_table-Gene_ID

Paper: PMC12562022
